Paper: PMC8047639
Gene lists read by software from the paper's tables and supplementary files (Rummagene). Names were converted to human gene symbols, whatever the organism studied; row order is not kept.

Column: Table_2.xlsx-Sheet1-Module_Black
Caption: training set II (n = 189) and validation set II (n = 190) ( **Table S2**)  Click here for additional data file
Genes (605): PSTPIP1 LYZ SIGLEC11 LSP1 PIK3CG LILRA5 RHOF WARS1 GIMAP5 FPR1 RTP5 GNGT2 TNFRSF25 CD27 GSDMB HVCN1 CD1E PRKCH RESF1 CD8A IL3RA LST1 LRRC25 C19orf38 DBH SLCO2B1 PDCD1LG2 ARL11 TNFSF8 VSIG4 NCF4 NMI SMCO4 CCL3 TMEM273 IL4I1 GBP3 LY9 SIT1 NLRP1 HCST STX11 ACAP1 SECTM1 TTC24 TFEC DAPP1 RNASE6 GRIN3A GZMB TMEM150B P2RY13 SIGLEC14 DOCK2 STAT1 CLEC4E GPR132 TNFSF14 LILRA1 CSF1R LCK XCL2 NFKBID CD1D TASL CEACAM4 IKBKE C11orf21 FCRL6 XCR1 OR2I1 APOBEC3F IRF8 HLA-E BCL11B PSTPIP2 CD86 TRAF3IP3 GPR141 CALHM6 PTGDR TMEM37 PATL2 SLC29A3 HAPLN3 ANKRD22 TNFRSF9 CD48 SLC8A1 LY75 MOB3A SEMA4A LILRA2 CD180 TAPBPL PLD4 EPSTI1 CARD9 VCAM1 SCIMP CD7 RNF166 DRAM1 PTAFR S1PR4 ATP8B4 SIRPG APOL6 PLCXD2 CCDC88C IL12RB1 LYN SPOCK2 WDFY4 SIGLEC8 SPI1 BIRC3 TRANK1 ZMYND15 TRAFD1 RELB PSMB8 OLR1 RNASET2 ITK SH2D1A MS4A4A ADGRG5 GPR174 DENND1C NUAK2 ARRB2 SLC27A2 SLC7A7 SQOR FOLR2 SIRPB2 DOCK11 FBP1 STAC3 UCP2 GFI1 LCP1 FLT3LG SELPLG INPP5D PDCD1 EMB ZNF683 CD163 ITGAM PACSIN1 ITGAL JAKMIP1 EVI2A CD40LG NFKB2 AKAP5 HCK ARRDC5 BATF STK17B CCR4 CCR1 TMIGD3 SLAMF6 DUSP2 KLRG1 HK3 TAGAP PSME2 LIMD2 PRR5L MYO1F CRYBB1 BTK INSL3 TMSB4X AKNA CARD11 NLRP6 IKZF1 CYTIP LAP3 SNX20 ITGAX FUT7 SYTL3 SIDT1 EVL PTPN22 HLA-DRA CCNI2 FCN1 CD28 ASCL2 MGAT4A SAMSN1 SRGN GIMAP2 FGD3 PLA2G7 GAB3 GPR82 ARHGAP9 GLRX PLA2G2D C3 FCHO1 HLA-DPB1 HLA-DOA ARHGDIB ZBED2 CD247 TNFAIP8 IL10RA EVI2B GBP2 FGD2 GPR183 SLAMF8 UBASH3A RASSF4 FCGR1A PSMB10 WAS GBP5 CSF1 MRC1 CD14 ADAMDEC1 TMEM52B PPP1R16B MYL12BP2 CYBB DOK2 LAG3 ADCY7 DENND3 CD4 IL7R CLEC4A SOWAHD POPDC2 CYLD ZBTB32 IDO1 HAVCR2 CD3E CSF2RB SASH3 C16orf54 PLAAT4 CD3G FLI1 IRF5 SIGLEC1 CD300C TRAT1 FPR3 SH2D2A MLKL CCDC69 VAV1 CORO1A SLC2A5 TRIM22 SIGLEC7 IL32 LCP2 TLDC2 NCF2 P2RY10 NCOR2 CSF3R TYMP PTPRC IL27 TOX GZMH PCED1B CXCL11 PTGER2 CTSS MFNG C1orf162 ALOX5AP LAT C1QA TTC7A GPR34 TNFRSF18 LGALS2 NCKAP1L CRIP1 ARHGAP25 GRK2 C5AR2 LILRB3 TLR8 LY86 LILRB2 CIITA LILRB1 NLRC5 RAC2 DOCK8 FLVCR2 ADAM28 RASSF5 CXCL13 SAMHD1 ARHGAP30 CEACAM21 UBD ANXA2R MSR1 GCH1 GZMK DNAJC5B IFNG PLCL2 JAK3 APOBR FLT3 CD5 FGR ATP2A3 IGSF6 PRAM1 XCL1 PHOSPHO1 ZNF831 SPNS3 CTSW CCRL2 GZMA PRKCB GPR171 CD96 ZNF101 SNAI3 C1QB RASAL3 SAMD3 SIGLEC9 PRKCQ VSIR TNFAIP2 HLA-DMB GPR18 FCGR3A CD40 CCL4L2 IKZF3 RASGRP1 P2RY6 IPCEF1 APOBEC3D TNIP3 CDC42SE2 APOL2 FFAR4 TM6SF1 OSCAR TSPAN32 NFAM1 SEPTIN6 SIGLEC5 FYB1 APBB1IP SLA2 PSME1 AMPD3 CLEC10A PGGHG CLEC7A TLR7 CD74 CD226 GGTA1 LGALS9 ATG16L2 GIMAP7 GMFG DSE CCL5 RCSD1 TLR4 COL4A4 SSTR3 SEPTIN1 CD244 ITGB7 ABI3 GMIP PLEKHO1 KIR2DL4 ICAM2 CTSC TBX21 TIFA FAM107B KLRC1 RIPK3 C1S TMEM176B PSD4 CD300LF IL2RG RBP5 IL18 TNFRSF1B SPN LAIR1 TREM2 HECA CYTH1 LPAR5 CD8B APOL4 ERFL ICAM3 GIMAP4 PTPN6 SMIM43 ZBP1 TIPE2 BCL2L14 HLA-DMA PTGER4 TMC8 ITGB2 CFP MAFB TMIGD2 RGL4 GBP1 PTPN7 ALOX5 CD84 PIK3R5 CCL3L1 HLA-DRB1 HTRA4 LTA PLEK ADA2 RFTN1 FASLG SLFN12L APOBEC3H CCDC88B CD38 LILRB5 CD3D RAB37 RGS18 TREML1 IRF2 IL18RAP CASP10 SEMA4D CD72 HLA-B AIF1 GBP4 IL18R1 CXCL16 IGFLR1 TYROBP DEF6 NLRC3 DPEP2 CCL8 TIFAB RILPL2 VOPP1 CD200R1 GPR65 CLEC12A B2M DOK3 LILRA6 ST8SIA4 NCF1 NLRC4 BTG2 ARHGAP27 THEMIS IKZF2 CLEC9A PRDM1 FOXP3 CYSLTR1 CYTH4 MEFV MS4A6A TBC1D10C APOL3 CXCL9 STAB1 HLA-F RNASE2 FCRL3 SLA PIM1 ACRBP KLRD1 STAT4 BIN2 VNN2 CCL4 IL2RA APOBEC3G HLA-DQA1 CD53 LAPTM5 SIRPB1 ARHGAP45 ADAP2 CHST15 CD300A P2RY8 SLC43A2 TAP1 KLRK1 CD160 PARVG GIMAP1 SP140 SLC9A9 HCLS1 PILRA GPBAR1 TNFSF10 P2RY14 CXCR3 FMNL1 NKG7 CD6 ICOS DTHD1 CRTAM NFKBIA TESPA1 MPEG1 PTK2B CD2 HLA-DPA1 AOAH SH2D3C TMEM176A ARHGEF1 APOL1 PRF1 SIGLEC10 NR1H3 CCDC170 CD69 SPATC1 IL15RA GIMAP6 EBI3 PIK3AP1 GALM CFLAR GIMAP8 SOCS1 CD80 IL21R HLA-DRB5 PSMB9 C5AR1 MYO1G CXCL10 KLRB1 IL2RB CXCR6 CCR8 RSPO3 JAML GTSF1L LILRB4 ETV7 CCR5 C3AR1 TIGIT IFI30 DGKA CASP5 MAP4K1 LAT2 ZAP70 LAMP3 SUSD3 MNDA FNBP1 ABCD2 CRLF3 HLA-DQB1 CLEC2D C1QC IRF1 CAMK1D
